Paper: PMC10152377
Source: Rummagene, which extracts columns of genes from supplementary tables. Genes are given as human symbols even where the study used another organism, and not in the table's order.

Column: jamaneurol-e230473-s002.xlsx-eTable_2-Unnamed_4
Caption: eTable 1. Demographic Information, Clinical Characteristics, Tissue Availability, Recruitment Site, 2-Year Surgical Outcome, and Sequencing Strategy for Patients With MTLEeTable 2. List of All the Filtered Variants Predicted to be Pathogenic In Silico Based on REVEL, EVE, and SpliceAI scores in MTLE Call SeteTable 3. List of All the Filtered Variants Predicted to be Pathogenic In Silico Based on REVEL, EVE, and SpliceAI scores in Control Call Set  Click here for additional data file
Genes (18): KRAS, WNT11, PTPN11, RIT1, DNMT3B, ACAT2, UPB1, EXTL3, KCNJ11, RYR1, MYO1G, TIAM2, DNM2, EPHA2, SF3B1, GDPD1, SH3GL1, EVI5L

Column: jamaneurol-e230473-s002.xlsx-eTable_3-Unnamed_4
Genes (31): PSD2, DDX60, PAQR6, NAXD, ANK1, TPST1, SRGAP3, SYT17, TLCD1, CNOT1, DDX41, CUL7, ABCG5, ADAMTS5, SLC12A9, APC, EEFSEC, SLC6A15, FBXL2, MDM4, KRT32, FDFT1, CDH19, SLC12A7, NFIX, SRRT, ABCB11, PRDM8, NKG7, RYR1, GLB1L
